Paper: PMC5042011
Source: Rummagene, which extracts columns of genes from supplementary tables. Genes are given as human symbols even where the study used another organism, and not in the table's order.

Column: oncotarget-07-26739.nxml--Name_gene
Caption: cell lines, along with the fraction of surviving cells after a radiation dose of **2**  The 20 selected genes and lncRNAs in the prediction modelENSG00000067048ENSG00000198692ENSG00000129824ENSG00000114374ENSG00000155366ENSG00000177106ENSG00000107796ENSG00000007255ENSG00000196975ENSG00000105755ENSG00000103490ENSG00000128422ENSG00000153029ENSG00000171503ENSG00000119711ENSG00000139970ENSG00000182165ENSG00000254208ENSG00000245532ENSG00000224078
Genes (28): RHOC, ALDH6A1, PYCARD, EPS8L2, USP9Y, E2F5, ANXA4, MR1, CEACAM1, ETFDH, FHL2, RTN1, TP53I3, UTY, PROCR, ETHE1, RPS4Y1, EIF1AY, KDM5D, ASTN2, ATP6V1D, TRAPPC6A, ACTA2, GAMT, CDK2, DDX3Y, TSPAN31, GLS2

Column: oncotarget-07-26739.nxml--Gene_Symbol
Genes (16): EIF1AY, RTN1, EPS8L2, TRAPPC6A, RHOC, USP9Y, RPS4Y1, JUP, ACTA2, ETFDH, ANXA4, DDX3Y, MR1, ETHE1, ALDH6A1, PYCARD

Column: oncotarget-07-26739.nxml--Ensembl_ID
Genes (16): EIF1AY, ETHE1, TRAPPC6A, RTN1, ANXA4, PYCARD, DDX3Y, RHOC, ACTA2, USP9Y, ALDH6A1, MR1, ETFDH, EPS8L2, KRT17, RPS4Y1
